Paper: PMC9928866
Source: Rummagene, which extracts columns of genes from supplementary tables. Genes are given as human symbols even where the study used another organism, and not in the table's order.

Column: Table1.DOCX-1-Taqman_probe
Caption: Click here for additional data file
Genes (23): ALDH1A1, CALB1, FOXA2, GFAP, HPRT1, KCNJ6, LMX1A, MSX2, NES, NEUROD1, NR0B1, NR0B2, NR4A2, OTX2, PITX3, S100B, SLC18A2, SLC6A3, SOX6, TH, TUBB3, WNT1, WNT5A

Column: Table1.DOCX-9-ALDH1A1
Caption: Click here for additional data file
Genes (16): CRX, DBP, ETS2, FOXM1, IRF1, IRF8, LEF1, NFIL3, NKX3-1, NR1H4, RFX1, SPIB, TCF3, TEAD1, YY1, ZNF354C

Column: Table1.DOCX-9-ALDH1A1_2
Caption: Click here for additional data file
Genes (6): HNF4A, NR4A2, PDX1, SOX4, SPI1, TBP

Column: Table1.DOCX-9-CALB1
Caption: Click here for additional data file
Genes (17): CREB1, CRX, CTCF, GLI1, HOXA7, IRF1, LEF1, MAFB, MYEF2, NFATC1, NR4A2, PDX1, SPIB, STAT5A, TBP, TEAD1, ZNF354C

Column: Table1.DOCX-9-CALB1_2
Caption: Click here for additional data file
Genes (12): HOXC10, HOXC11, HOXC12, MAFA, NFIL3, NKX3-1, POU2F3, SPI1, TAL1, TCF12, TCF3, YY1

Column: Table1.DOCX-9-SLC18A2
Caption: Click here for additional data file
Genes (16): ATF1, ATF3, CREB1, GATA2, HNF4A, LEF1, MAFB, PDX1, RORA, SOX10, SPI1, STAT3, TEAD1, USF2, YY1, ZNF354C

Column: Table1.DOCX-9-SLC18A2_2
Caption: Click here for additional data file
Genes (11): CRX, ETS1, HOXA7, IRF2, IRF8, KLF12, NR4A2, RUNX1, SPIB, TAL1, TCF3

Column: Table1.DOCX-9-SLC6A3
Caption: Click here for additional data file
Genes (7): DBP, HNF4A, LEF1, STAT1, TCF3, TEAD1, ZNF354C

Column: Table1.DOCX-9-EN1
Caption: Click here for additional data file
Genes (16): CRX, DBP, ETS1, HNF4A, IL6, IRF1, KLF12, LEF1, MAFB, MZF1, NR4A2, SOX10, STAT1, TEAD1, YY1, ZNF354C

Column: Table1.DOCX-9-EN1_2
Caption: Click here for additional data file
Genes (15): ATF6, BRCA1, CREB1, CTCF, E2F1, E4F1, ELSPBP1, GTF2IRD1, HINFP, MAFA, NFATC1, TCF12, TCF3, TERF1, ZEB1

Column: Table1.DOCX-10-EN2
Caption: Click here for additional data file
Genes (14): BRCA1, CREB1, ETS1, ETS2, KLF12, MAFB, NKX3-1, NR1H4, PDX1, SPIB, STAT1, TEAD1, YY1, ZNF354C

Column: Table1.DOCX-10-EN2_2
Caption: Click here for additional data file
Genes (13): E4F1, FOXF2, GTF2IRD1, LEF1, MAFA, MAX, NR4A1, NR4A2, PITX2, SPI1, SRY, TBP, TCF3

Column: Table1.DOCX-10-FOXA2
Caption: Click here for additional data file
Genes (13): ATF6, ELSPBP1, GATA2, GLI2, HNF4A, LEF1, MYEF2, REST, SOX10, TBP, TEAD1, YY1, ZNF354C

Column: Table1.DOCX-10-GFAP
Caption: Click here for additional data file
Genes (16): BRCA1, ETS2, GATA2, HNF4A, HOXA7, LEF1, MAFB, MZF1, NR2C2, SOX10, SPIB, STAT5A, TEAD1, TEF, YY1, ZNF354C

Column: Table1.DOCX-10-KCNJ6
Caption: Click here for additional data file
Genes (19): BRCA1, CREB1, CRX, CTCF, HNF4A, HSF2, IRF1, IRF8, LEF1, MAFB, NFIL3, NKX3-1, NR1H4, NR4A2, RFX1, SOX10, TEAD1, USF2, ZNF354C

Column: Table1.DOCX-10-KCNJ6_2
Caption: Click here for additional data file
Genes (6): MAFA, NFATC1, NFIL3, PDX1, TBX5, YY1

Column: Table1.DOCX-10-LMX1A
Caption: Click here for additional data file
Genes (14): CREB1, ETS1, GATA2, HNF4A, HOXA4, IRF1, LEF1, MYEF2, PHOX2B, PITX2, STAT3, TCF3, USF2, ZNF354C

Column: Table1.DOCX-10-MAP2
Caption: Click here for additional data file
Genes (15): CREB1, ETS1, GATA3, HNF4A, IRF1, LEF1, MAFB, NFATC1, NR4A2, PDX1, SPI1, SPIB, STAT3, TEAD1, YY1

Column: Table1.DOCX-11-MSX1_5
Caption: Click here for additional data file
Genes (17): CREB1, CRX, DBP, ETS1, GATA1, MAFB, OTX2, PKNOX2, POU2F3, REL, SOX4, SPI1, SRF, SRY, STAT1, TCF3, TEAD1

Column: Table1.DOCX-11-MSX1_6
Caption: Click here for additional data file
Genes (18): BRCA1, CREB1, CRX, HNF4A, IRF8, NR4A2, PDX1, PKNOX2, POU1F1, POU2F3, PPARG, REL, SOX4, SPI1, SRF, STAT1, TCF3, ZNF354C

Column: Table1.DOCX-11-MSX1_7
Caption: Click here for additional data file
Genes (16): BRCA1, HNF4A, IRF8, MAFB, NKX3-1, NR4A2, PDX1, PKNOX2, POU1F1, PPARG, SOX4, SPI1, SRF, TCF3, VSX2, ZNF354C

Column: Table1.DOCX-11-MSX2_3
Caption: Click here for additional data file
Genes (17): CTCF, HNF1A, HOXC5, LEF1, NEUROD1, NFATC1, NFKB1, NKX3-1, NR4A2, PCBP1, PHOX2A, REL, RELA, REST, STAT5A, YY1, ZNF354C

Column: Table1.DOCX-11-MSX2_4
Caption: Click here for additional data file
Genes (18): CREB1, CTCF, HNF1A, HOXC5, IRF1, MTF1, NEUROD1, NFATC1, NFKB1, NKX3-1, NR1H4, PCBP1, PHOX2A, RELA, STAT5A, TEF, USF2, ZNF354C

Column: Table1.DOCX-11-MSX2_5
Caption: Click here for additional data file
Genes (19): CREB1, CTCF, CTF1, DBP, GATA3, HNF1A, HOXA3, HOXC5, IRF1, MEIS3, MTF1, NEUROD1, NFATC1, NR1H4, PCBP1, PPARA, RELA, STAT1, USF2

Column: Table1.DOCX-11-NR4A2_2
Caption: Click here for additional data file
Genes (19): BRCA1, EBF1, FOXM1, GATA3, HLF, HOXA1, IRF8, MNX1, NEUROD1, NFKB1, NR6A1, PHOX2B, RUNX1, SOX4, SPIB, SRF, TEAD1, YY1, ZNF354C

Column: Table1.DOCX-12-PITX3
Caption: Click here for additional data file
Genes (14): BRCA1, CREB1, GATA2, GTF2IRD1, HINFP, HNF4A, KLF12, NR4A2, RUNX1, SPIB, STAT5A, TFAP4, YY1, ZNF354C

Column: Table1.DOCX-12-PITX3_2
Caption: Click here for additional data file
Genes (12): CRX, DBP, ETS2, INSM1, IRF1, LEF1, MAFA, MAX, MYB, PDX1, SPI1, TEAD1

Column: Table1.DOCX-12-S100B
Caption: Click here for additional data file
Genes (18): BRCA1, CREB1, CRX, HNF4A, IRF8, KLF12, LEF1, MAFA, MAFB, NR1H4, PCBP1, PDX1, SOX10, STAT5A, STAT6, TEAD1, YY1, ZNF354C

Column: Table1.DOCX-12-SOX6_2
Caption: Click here for additional data file
Genes (13): DMRT2, DMRT3, EMX2, GZF1, HMX1, HOXA1, HOXA3, HOXA4, NR6A1, PHOX2A, PHOX2B, POU6F1, SOX9

Column: Table1.DOCX-12-SOX6_4
Caption: Click here for additional data file
Genes (11): HOXC4, HOXC5, MAFB, MYEF2, OTX2, POU2F3, SOX10, SPI1, TBP, TBX18, TEAD1

Column: Table1.DOCX-13-TH
Caption: Click here for additional data file
Genes (20): BRCA1, CREB1, CRX, DBP, ETS2, GTF2IRD1, HNF4A, KLF12, LEF1, MAFA, MAFB, NR1H4, PDX1, STAT3, TCF3, TEAD1, USF2, VSX2, YY1, ZNF354C

Column: Table1.DOCX-13-TH_2
Caption: Click here for additional data file
Genes (5): GATA2, IRF1, NFATC1, NR4A2, SOX10

Column: Table1.DOCX-13-NR0B1
Caption: Click here for additional data file
Genes (16): CRX, DBP, EBF1, ETS1, IRF1, IRF8, LEF1, MAFA, NFATC1, NKX3-1, PDX1, SF1, SPIB, STAT3, TEAD1, YY1

Column: Table1.DOCX-13-NR0B2
Caption: Click here for additional data file
Genes (13): ELSPBP1, ESR1, ETS2, FOSL1, GATA2, HNF4A, KLF12, LEF1, MAFA, MZF1, TCF12, TCF3, ZNF354C

Column: Table1.DOCX-13-NR0B2_2
Caption: Click here for additional data file
Genes (13): HOXA1, HOXA5, HOXA7, HOXC9, HOXD3, MAFB, MAX, MTF1, NR4A2, SPIB, TAL1, TEAD1, YY1

Column: Table1.DOCX-13-WNT1
Caption: Click here for additional data file
Genes (17): BRCA1, CREB1, CTCF, DBP, E2F1, ETS1, GATA2, GLI1, HNF4A, INSM1, IRF8, LEF1, MAFB, NFKB1, RUNX1, STAT1, ZNF354C

Column: Table1.DOCX-14-WNT5A
Caption: Click here for additional data file
Genes (16): BRCA1, ETS1, ETS2, HNF4A, IRF1, LEF1, MAFA, MAFB, PDX1, SPIB, SRF, STAT1, TEAD1, USF1, YY1, ZNF354C

Column: Table1.DOCX-14-RSPO2_2
Caption: Click here for additional data file
Genes (18): ETS2, IL6, MAFA, MAFB, NKX3-1, NR1H4, NR4A2, OTX2, PDX1, REL, SF1, SPI1, SPIB, SRY, STAT5A, TBP, TEAD1, YY1
